Source: Rummagene, which extracts columns of genes from supplementary tables. Genes are given as human symbols even where the study used another organism, and not in the table's order.

Genes (49): VMP1 HP1BP3 GNB1 KDM8 SMARCA5 BTBD10 GOLIM4 CRBN ATP11C PHC3 AURKA FBXO9 PTDSS1 NBAS CHMP5 EZH2 UXS1 HABP4 GPBP1L1 NUP54 CANX C3 SCAPER ATXN1 MED13L LARP1B PFDN2 PRKACB ANKH UBR3 UBAP2 OGDH AAGAB SNX14 PTK2 EIF4G3 LIFR TBC1D14 SCMH1 DCUN1D4 AGTPBP1 TUT7 PPM1D SNX27 ZBTB44 FIP1L1 VAPA ANKRD11 NFIB
Column: 41419_2022_4887_MOESM1_ESM.docx-1-mRNA_gene_symbol
Caption: and adjacent tissues from five patients with HCC. Among the differentially expressed circRNAs (Table **S2**)  Supplementary Tables and Figures

Paper: PMC9114368
